Gene lists read by software from the paper's tables and supplementary files (Rummagene). Names were converted to human gene symbols, whatever the organism studied; row order is not kept.

Genes (196): ADAR, AHNAK, AIMP2, AKAP8, AKAP8L, ALKBH5, ALYREF, AMPD2, API5, ATXN2, ATXN2L, BAG4, BCL9, BCL9L, BPTF, BTF3, BYSL, CASC3, CCAR2, CCDC137, CCDC9, CCDC97, CCT7, CDK12, CENATAC, CHD1L, CHTF8, CIRBP, CNOT11, COG5, COPA, CRIP1, CRTC2, CSRNP1, CSTF2T, CWC15, DCAF6, DDX17, DDX3X, DDX3Y, DDX42, DDX5, DDX51, DENND1C, DIDO1, DYNC1LI2, EEFSEC, EIF4B, EIF4E2, EIF4G1, EIF4G2, EIF4H, EWSR1, FAM117A, FAM120B, FBXO41, FBXO7, FMR1, FUBP1, FUS, GATAD2A, GIGYF2, GPSM1, GRAP2, HABP4, HAUS8, HCFC1, HMGXB3, HNRNPA0, HNRNPA1, HNRNPA2B1, HNRNPA3, HNRNPAB, HNRNPD, HNRNPDL, HNRNPF, HNRNPH1, HNRNPH2, HNRNPH3, HNRNPK, HNRNPM, HNRNPU, HNRNPUL1, HNRNPUL2, HSPA8, IL16, ILF3, ING5, ITPKB, KCTD5, KHDRBS1, KHSRP, KMT2A, KMT2B, LARP4B, MIA2, MIDEAS, MTMR14, NCBP2, NCOA6, NCOR2, NFATC2, NONO, NUDT21, OSBPL10, PABPC1, PABPN1, PI4KA, PLCL2, PLEKHA2, POLD1, POM121, PPP1R10, PPP1R18, PRMT7, PRPF40A, PRPF8, PRRC2B, PRRC2C, PSMA6, PSMB8, PSMF1, PSPC1, QKI, RAB11FIP1, RAB5C, RAMAC, RBM10, RBM27, RBM3, RBM39, RBM47, RCCD1, REXO2, RLIM, RPIA, RPL4, RPS2, RPS29, SAFB, SAFB2, SAMD1, SART3, SCAF11, SEC16A, SERBP1, SESN3, SF3B2, SFPQ, SH3BGRL3, SIRT7, SMG1, SNRPA, SRF, SRRM2, SRRT, SRSF1, SRSF5, SRXN1, SS18, STAU1, STAU2, SVIL, TAF15, TAGLN2, TARDBP, TCERG1, TFG, TFPT, THRAP3, TINF2, TMC6, TOMM70, TPR, TRA2B, TRIM33, TRIP6, TSSC4, TXLNG, UBE2M, UFL1, VCF1, VIM, VIRMA, VPS13C, WAS, WDR13, WDR33, WIPF1, XRN2, YBX1, YLPM1, ZC3H13, ZNF326, ZNFX1, ZXDC
Column: ncomms7758-s5.xlsx-Supplementary_Table_4-Unnamed_11
Caption: Supplementary Data 4Changes in arginine methylation during primary human T cell stimulation and differentiation, before normalising for changes in protein levels

Genes (19): BCL11B, BCL9, BCL9L, BCOR, EP300, IKZF1, IRF4, MYB, NFATC2, NOTCH1, PAX5, REL, RELB, RUNX1, RUNX3, TBX21, TCF12, TCF3, TCF7
Column: ncomms7758-s4.xls-Supplementary_Table_3_csv-Factors_important_for_T_cell_function_found_to_be_methylated_on_arginine
Caption: Supplementary Data 3Transcription factors with a role in T cell differentiation found to be methylated on arginine

Genes (137): ADAR, AHNAK, AIMP2, AKAP8, AKAP8L, ALYREF, AMPD2, API5, ATXN2, ATXN2L, BTF3, CCAR2, CCDC9, CCT7, CDK12, CHD1L, CNOT11, COPA, CRIP1, CRTC2, CSTF2T, DDX17, DDX3X, DDX3Y, DDX42, DDX5, DDX51, DENND1C, DIDO1, DYNC1LI2, EEFSEC, EIF4B, EIF4G1, EIF4G2, EIF4H, FAM120B, FBXO7, FUBP1, FUS, GATAD2A, GIGYF2, GRAP2, HABP4, HCFC1, HNRNPA0, HNRNPA1, HNRNPA2B1, HNRNPA3, HNRNPAB, HNRNPDL, HNRNPF, HNRNPH1, HNRNPH2, HNRNPH3, HNRNPK, HNRNPM, HNRNPU, HNRNPUL1, HNRNPUL2, HSPA8, IL16, ILF3, ITPKB, KHDRBS1, KHSRP, LARP4B, MIDEAS, MTMR14, NCBP2, NFATC2, NONO, NUDT21, OSBPL10, PABPC1, PABPN1, PI4KA, PLEKHA2, POLD1, PPP1R10, PPP1R18, PRPF40A, PRPF8, PRRC2C, PSMA6, PSMB8, PSMF1, PSPC1, QKI, RAB11FIP1, RAB5C, RAMAC, RBM10, RBM3, RBM39, RPIA, RPL4, RPS2, SAFB, SAFB2, SART3, SCAF11, SEC16A, SERBP1, SF3B2, SFPQ, SH3BGRL3, SNRPA, SRRM2, SRRT, SRSF1, SRSF5, STAU1, SVIL, TAF15, TAGLN2, TARDBP, TCERG1, THRAP3, TOMM70, TPR, TRA2B, TRIM33, TSSC4, UBE2M, UFL1, VIM, VIRMA, VPS13C, WAS, WDR33, WIPF1, XRN2, YBX1, YLPM1, ZC3H13, ZNF326, ZNFX1
Column: ncomms7758-s6.xlsx-Supplementary_Table_5-Unnamed_11
Caption: Supplementary Data 5Changes in arginine methylation during primary human T cell stimulation and differentiation, after normalising for changes in protein levels (change in methylation occupancy)

Paper: PMC4396391
